Paper: PMC10117657 (part 1 of 2)
Source: Rummagene, which extracts columns of genes from supplementary tables. Genes are given as human symbols even where the study used another organism, and not in the table's order.

Column: Table_1.xlsx-Upregulation-gene_id
Caption: Click here for additional data file
Genes (2155): A2M, AANAT, ABCA6, ABCB4, ABCB9, ABHD2, ABHD4, ABHD6, ABI2, ABL2, ABR, ACAD11, ACAP2, ACE, ACER3, ACKR3, ACOX1, ACP3, ACSL1, ACSL4, ACTG2, ACVR1, ACVR1B, ACVR1C, ACVR2A, ADAM10, ADAM17, ADAM19, ADAM28, ADAM8, ADAM9, ADAMDEC1, ADAMTS1, ADAMTS4, ADAMTS6, ADAMTS8, ADAP2, ADARB1, ADCY6, ADCY8, ADGRB2, ADGRD1, ADGRE2, ADK, ADO, ADORA2A, ADORA2B, ADORA3, ADRA2B, ADRB2, ADTRP, AFAP1, AFDN, AFF4, AGFG1, AGO2, AGPAT4, AGRN, AHCYL1, AHDC1, AHNAK, AHNAK2, AHR, AHRR, AJUBA, AK5, AKAP11, AKAP13, AKIRIN1, AKIRIN2, AKNA, ALAS1, ALCAM, ALDH1A2, ALOX5AP, ALS2, AMIGO2, AMN1, AMPD3, AMZ1, ANGEL1, ANK2, ANK3, ANKDD1A, ANKH, ANKRD10, ANKRD11, ANKRD12, ANKRD28, ANKRD42, ANKRD44, ANPEP, ANTXR1, ANTXR2, ANXA1, ANXA11, ANXA2, ANXA5, AP1S2, AP3B2, AP4E1, APBB1IP, APC, APOBR, APOC1, APOC2, APOE, APOL2, APPBP2, ARAP3, ARCN1, AREG, AREL1, ARF6, ARFGAP3, ARFGEF2, ARHGAP10, ARHGAP12, ARHGAP18, ARHGAP20, ARHGAP22, ARHGAP25, ARHGAP26, ARHGAP31, ARHGAP42, ARHGAP6, ARHGEF12, ARHGEF3, ARHGEF40, ARID5B, ARL15, ARL4A, ARL4C, ARL4D, ARL5B, ARMC9, ARMCX1, ARMCX3, ARR3, ARRB1, ARRB2, ARRDC3, ASAP1, ASAP2, ASPDH, ASPH, ASTL, ATE1, ATF3, ATF5, ATF6, ATG16L1, ATG7, ATOSA, ATOSB, ATP10A, ATP10D, ATP13A3, ATP1B1, ATP2A2, ATP2B1, ATP6AP1, ATP6AP2, ATP6V0A1, ATP6V1C1, ATP6V1D, ATP6V1H, ATP7A, ATP8B2, ATP9A, ATP9B, ATRN, ATXN1, AVPI1, AXL, B4GALT1, B4GALT3, BAALC, BACH1, BACH2, BAG3, BAIAP2, BBS10, BBS12, BCAN, BCAR1, BCAR3, BCAT1, BCL10, BCL2A1, BCL2L1, BCL3, BCL6, BEAN1, BEST1, BHLHE40, BICD1, BIN1, BIN2, BIRC3, BIRC6, BLTP1, BLTP3B, BLZF1, BMAL1, BMERB1, BMF, BMP2, BMP2K, BMP4, BMP8A, BMPR2, BNIP3L, BOD1L1, BRI3, BRSK2, BTBD19, BTBD8, BTBD9, BTG1, BTG2, C1orf122, C1orf167, C1orf198, C1orf21, C1orf54, C22orf23, C22orf42, C2orf92, C3, C3AR1, C3orf52, C3orf62, C3orf80, C5AR1, C5AR2, CAB39, CAB39L, CACNA1A, CACNA1D, CACNA1E, CACNA2D1, CACNA2D4, CACNB4, CADM4, CALCOCO1, CALHM2, CALHM3, CALU, CAMK1, CAMK2B, CAMK2D, CAMK4, CAMKK1, CAMSAP1, CAMSAP2, CAPG, CAPRIN2, CAPZA2, CARD10, CARD14, CARD19, CARD8, CARMIL3, CASS4, CAST, CASTOR2, CAV1, CBL, CBLB, CCDC122, CCDC146, CCDC149, CCDC50, CCDC57, CCDC62, CCDC71L, CCDC82, CCDC88A, CCDC92, CCL24, CCL3, CCL3L3, CCL4, CCL5, CCND1, CCNH, CCPG1, CCSER2, CD101, CD109, CD14, CD163, CD164, CD180, CD1D, CD209, CD226, CD276, CD300C, CD300LB, CD36, CD40, CD44, CD52, CD53, CD55, CD58, CD6, CD63, CD72, CD82, CD83, CD9, CDC42BPB, CDC42EP2, CDC42EP3, CDC42SE1, CDC73, CDCP1, CDH22, CDH23, CDHR3, CDK17, CDK19, CDK6, CDKN1A, CDV3, CDYL2, CELF1, CELSR1, CEMIP, CEMIP2, CEP170, CERT1, CFAP126, CFAP251, CFAP45, CFAP58, CFAP69, CFAP96, CHAC1, CHD2, CHD7, CHD9, CHI3L1, CHM, CHMP2B, CHODL, CHORDC1, CHRM3, CHST11, CHST2, CHST7, CHSY1, CHSY3, CHUK, CIMAP1C, CIPC, CITED2, CKB, CKLF, CLCN3, CLCN5, CLDN22, CLDND1, CLEC2D, CLIC4, CLIC6, CLIP1, CLIP2, CLIP4, CLN3, CLN8, CLTC, CLVS1, CMTM1, CMTM3, CMTM6, CMTM7, CNDP2, CNIH3, CNST, COL4A2, COL4A4, COL7A1, COPA, COQ10B, CORO1C, CORO2B, CPAMD8, CPE, CPEB1, CPEB2, CPEB4, CPNE2, CPPED1, CPQ, CRACD, CREB3, CREBRF, CRIM1, CRYBG1, CSF1, CSF1R, CSGALNACT2, CSNK1A1, CSNK1G1, CSNK1G3, CSPG4, CSRNP1, CSRNP2, CSTB, CTNNA1, CTNND1, CTSB, CTSC, CTSD, CTSH, CTSL, CTSO, CTSS, CTSW, CTTN, CTTNBP2NL, CUBN, CUX1, CUX2, CXCL1, CXCL16, CXCL2, CXCL8, CXCR5, CXorf38, CYB5R2, CYB5R4, CYBB, CYFIP1, CYLD, CYP19A1, CYP1B1, CYP27A1, CYP2S1, CYRIA, CYSLTR1, CYSTM1, CYTH1, CYTH3, CYTH4, CYTIP, DAAM1, DAB2, DACT1, DACT3, DAGLA, DAPK1, DAPK2, DBI, DBN1, DCAF4L1, DCBLD1, DCBLD2, DCHS1, DCP1A, DCPH1, DDI2, DDIT3, DDIT4L, DDX21, DDX60, DDX60L, DEGS1, DENND4C, DENND5A, DENND5B, DHRS3, DHRSX, DHX34, DHX40, DIAPH2, DIP2B, DISP1, DKK2, DLG3, DLG5, DLGAP4, DLX3, DMWD, DMXL1, DNAAF4, DNAAF9, DNAH10, DNAJB14, DNAJB2, DNAJB5, DNAJB9, DNAJC10, DNAJC13, DNAJC16, DNAJC3, DNMBP, DNMT3A, DNMT3B, DOCK10, DOCK11, DOCK3, DOCK4, DOCK5, DOCK9, DOP1B, DOT1L, DPF3, DPH3, DPYD, DPYS, DPYSL2, DUSP1, DUSP10, DUSP14, DUSP18, DUSP2, DUSP4, DUSP5, DUSP6, DUSP7, DUSP8, DYNC1H1, DYNLT3, DYNLT4, DYNLT5, DYRK3, EAF1, EBF1, EBI3, ECE1, ECM1, EDEM3, EEPD1, EFHB, EFHD2, EFNB1, EFR3A, EFR3B, EGLN3, EGR1, EGR2, EGR3, EGR4, EHD2, EHD4, EID1, EIF2AK2, EIF2AK3, EIF4E, EIF4G2, EIF4G3, ELFN2, ELK3, ELL2, ELMO1, ELMO2, ELOVL7, EML4, EML6, EMP1, EMP3, ENAH, ENC1, ENG, ENO4, ENOX1, ENPP4, ENTPD4, ENTPD6, EOMES, EP300, EPB41L1, EPB41L3, EPG5, EPHX4, EPS8, EPSTI1, ERBB4, ERBIN, ERC1, ERCC1, ERCC4, ERCC6, ERMP1, ERN1, ERO1B, ERRFI1, ERV3-1, ESAM, ETHE1, ETS1, ETV3, ETV5, EVI2A, EVI2B, EVL, EXOC1, EXOC5, EXT1, F11R, F2R, F2RL3, FABP5, FADS3, FAM114A1, FAM131B, FAM20C, FAM234B, FAM3C, FAM81A, FAM86B1, FAM91A1, FAR2, FAT1, FBN2, FBXO28, FBXO30, FBXO31, FBXO32, FBXO38, FBXO45, FBXW11, FCAMR, FCAR, FCER1G, FCER2, FCHO2, FCMR, FCRL6, FDX2, FEM1C, FERMT2, FERMT3, FEZ1, FGD4, FGD6, FGF2, FGFR1, FGFRL1, FGR, FHIP1B, FHOD1, FIG4, FIGN, FILIP1L, FKBP15, FLCN, FLOT1, FLRT2, FLT1, FMNL1, FMNL2, FMNL3, FNBP1L, FNDC3A, FNDC3B, FNIP1, FNIP2, FOS, FOXO3, FRMD4A, FRMD4B, FSCN1, FTH1, FUBP3, FURIN, FUT8, FXYD6, FYB1, FYN, FYTTD1, FZD1, FZD7, G0S2, GABARAPL1, GABRA4, GABRB2, GABRG2, GABRR2, GAL, GALNT1, GALNT2, GALNT4, GALNT6, GAN, GARRE1, GAS2L3, GAS7, GASK1B, GATAD2B, GBP2, GCC2, GCH1, GCLC, GCNT1, GCNT2, GDF15, GDI1, GDPD1, GDPD2, GFOD1, GFPT1, GGN, GIMAP8, GIPC1, GJA3, GJA9, GLCCI1, GLCE, GLDN, GLIPR1, GLIPR2, GLIS3, GLS, GLTP, GLUD2, GMPR, GNA12, GNA13, GNA15, GNAT2, GNG12, GNLY, GNPDA1, GNS, GOLGA4, GOLIM4, GOLPH3, GOLT1B, GP5, GPAT3, GPC3, GPC4, GPIHBP1, GPNMB, GPR161, GPR183, GPR25, GPR3, GPR65, GPR68, GPR82, GPR84, GPR88, GPRIN3, GREB1, GRIK1, GRINA, GRIP2, GRPR, GSDME, GSG1, GSK3B, GSN, GSR, GSTO1, GTF2A1, GTF2I, GTF3C1, GUCY1A2, GYPC, H2AC6, H2BC12, H2BC21, H2BC5, H3C4, H4C8, HABP4, HACD2, HAPSTR1, HAVCR2, HBEGF, HCAR2, HCST, HDAC7, HDAC9, HDGFL3, HEATR5A, HEATR9, HEBP1, HECA, HECTD2, HEG1, HELZ2, HERC1, HERC6, HES1, HEXB, HEY2, HFE, HGSNAT, HIC1, HIF1A, HIGD1A, HIPK2, HIVEP1, HIVEP3, HK1, HK2, HLA-E, HM13, HMGA1, HMGA2, HMGCR, HMOX1, HNRNPLL, HOMER1, HOMER2, HOOK3, HPCAL1, HPCAL4, HPS5, HRH1, HS2ST1, HS3ST3A1, HS3ST3B1, HSPA13, HSPB7, HSPG2, HSPH1, HTR7, HTT, HUS1, HYCC1, HYOU1, ICAM1, ICAM4, ICAM5, ICOSLG, ID2, IDS, IER2, IER3, IER5L, IFFO2, IFI16, IFI30, IFI44, IFI44L, IFI6, IFIH1, IFIT1, IFIT2, IFIT3, IFIT5, IFITM10, IFNAR1, IFNAR2, IFNGR1, IFNGR2, IGDCC4, IGF2R, IGFBP3, IGSF22, IGSF6, IL10RA, IL1A, IL1B, IL1R1, IL1RN, IL27RA, IL2RB, IL4I1, IL4R, IL6ST, IL7R, INA, INAFM2, INAVA, INKA2, INPP1, INPP4B, IPCEF1, IPO13, IQGAP1, IQGAP2, IQSEC2, IRAG2, IRAK2, IRF2, IRF2BPL, IRGQ, IRS2, ISG20, ITCH, ITGA1, ITGA11, ITGA3, ITGA5, ITGA6, ITGA7, ITGAM, ITGAV, ITGAX, ITGB1, ITGB2, ITGB5, ITGB7, ITGB8, ITM2B, ITPKB, ITPR2, ITPRID2, ITPRIP, ITPRIPL2, ITSN2, JAG1, JAM2, JAZF1, JHY, JMJD1C, JUN, JUNB, JUP, KANK1, KANK2, KATNIP, KCNC3, KCNE1, KCNIP2, KCNJ2, KCNK13, KCNMB1, KCNN4, KCTD10, KCTD12, KCTD7, KDM1B, KDM6B, KDM7A, KIAA0040, KIAA0232, KIAA0513, KIF13A, KIF1B, KIF21B, KIF3B, KIF5B, KIFC3, KIRREL1, KLF10, KLF3, KLF4, KLF6, KLF9, KLHL18, KLHL2, KLHL20, KLHL24, KLHL28, KLHL5, KMT2C, KMT2E, KNDC1, KPNA1, KPNA4, KREMEN1, KRR1, L1CAM, L3MBTL3, LACC1, LACTB, LAMA3, LAMB3, LAMTOR3, LANCL3, LAPTM4A, LAPTM5, LASP1, LAT, LATS2, LCOR, LDHAL6B, LDLRAD4, LEPR, LFNG, LGALS3, LIF, LIG4, LILRB1, LIMA1, LIMK1, LIMS1, LIMS2, LIMS4, LINGO1, LIPA, LIPG, LMLN, LMNA, LMO4, LMOD1, LOC105371932, LOC107984638, LOC107987042, LONRF2, LONRF3, LOXL3, LPAR1, LPAR3, LPAR6, LPGAT1, LPIN1, LPIN2, LPL, LPP, LPXN, LRCH1, LRP1, LRP10, LRP12, LRP6, LRRC25, LRRC28, LRRC4, LRRC73, LRRC8A, LRRC8B, LRRC8C, LSR, LTA4H, LTBP2, LUZP1, LY96, LYN, LYSMD4, LZTS1, M1AP, MAB21L3, MACF1, MAFB, MAFF, MAFK, MAGT1, MALT1, MAML2, MAMLD1, MAN1A1, MAN1A2, MAN1C1, MAN2B2, MAP1B, MAP1LC3B, MAP1LC3B2, MAP1S, MAP2K1, MAP3K10, MAP3K14, MAP3K2, MAP3K20, MAP3K5, MAP3K7CL, MAP4K3, MAP4K4, MAP7, MAPK1, MAPK10, MAPK6, MAPK8IP3, MAPKAP1, MAPKBP1, MAPRE3, MARCKS, MARCKSL1, MARF1, MARK3, MAST4, MBD5, MBP, MC1R, MCFD2, MCL1, MCTP1, MCUB, MDFIC, MDGA1, ME1, MEAK7, MED13, MED13L, MEF2A, MEF2C, MERTK, MET, METAP1, METRNL, METTL9, MFAP3, MFSD12, MFSD2A, MFSD6, MGAT3, MGLL, MICAL2, MICALL1, MID1IP1, MIDEAS, MIEF1, MINAR1, MINDY2, MITF, MKLN1, MKX, MLLT11, MLPH, MLXIPL, MMP14, MMP19, MMP2, MMP9, MN1, MOB1A, MOB1B, MOB3C, MORC3, MOSPD1, MOV10, MRAS, MRPS6, MRTFB, MSC, MSL3, MSMO1, MSMP, MSN, MSR1, MSRA, MTCL1, MTF1, MTHFD2, MTHFR, MTMR11, MTMR12, MTMR6, MTMR9, MTSS1, MTUS1, MXD1, MYEOV, MYH11, MYLK, MYO10, MYO1A, MYO1B, MYO1E, MYO5A, MYO6, MYO9B, MYOF, MYOZ1, N4BP1, N4BP3, NAA20, NAA25, NAA30, NAB2, NABP1, NAGK, NAGS, NAMPT, NAV1, NBR1, NCF1, NCKAP1, NCOA2, NCOA3, NCOA7, NCS1, NDFIP2, NDRG1, NDST1, NECTIN2, NECTIN3, NEDD9, NEK10, NEK6, NEMP1, NES, NEU1, NF1, NFAT5, NFE2L2, NFIL3, NFKB1, NFKB2, NFKBIA, NFKBID, NFKBIE, NFKBIZ, NGEF, NHSL1, NIBAN1, NIBAN2, NID1, NLRC4, NMB, NMD3, NOMO1, NOMO2, NOMO3, NOP10, NOS1AP, NOS2, NOTCH1, NOTCH2, NOTCH3, NPAS2, NPC1, NPC2, NPL, NPR1, NPTN, NPTX1, NPTXR, NPY, NR2F2, NR3C1, NR4A3, NRIP3, NRP1, NRROS, NT5C1A, NT5E, NTN1, NTSR1, NUAK2, NUDT5, NUMB, NUMBL, NUP58, NXPH4, OAS1, OAS2, OAS3, OGDH, OGFRL1, OGG1, OMG, OPRM1, OPTN, ORM2, OSBP2, OSBPL11, OSBPL3, OSBPL8, OSM, OSMR, OSTM1, OSTN, OTUD1, OTUD4, OVCH1, P2RX4, P2RX7, P3H2, P4HA2, PACSIN2, PAG1, PAK2, PAK5, PALLD, PANK3, PANX1, PAPOLG, PAPPA2, PAPSS1, PAQR3, PAQR5, PARM1, PARP9, PARVA, PAX8, PC, PCDH1, PCDH11Y, PCDH7, PCDHB12, PCDHGA10, PCDHGA11, PCDHGB4, PCDHGC3, PCDHGC4, PCDHGC5, PCLO, PCM1, PCNX1, PCOLCE2, PCSK5, PCSK6, PCYT1A, PDCD1LG2, PDE1B, PDGFA, PDGFC, PDGFRA, PDLIM4, PDLIM5, PDP1, PDP2, PEA15, PEAK1, PECAM1, PELI1, PER1, PEX13, PFKFB3, PFKFB4, PGM5, PGPEP1, PHC2, PHETA1, PHF20L1, PHF21A, PHLDA1, PHLDA2, PHLDA3, PHLDB1, PHLPP2, PI4K2A, PICALM, PID1, PIGX, PIK3CA, PIK3CG, PIK3R5, PIM1, PIM3, PINLYP, PIP4K2A, PIP4K2C, PIP4P2, PIP5K1A, PITPNM2, PJA1, PJA2, PKDCC, PKM, PLA2G15, PLA2G4C, PLAC9, PLAUR, PLBD2, PLCD3, PLCL1, PLEC, PLEK, PLEKHA2, PLEKHA4, PLEKHB2, PLEKHF1, PLEKHG2, PLEKHG5, PLEKHM1, PLEKHO1, PLEKHO2, PLIN2, PLK3, PLP2, PLVAP, PLXDC2, PLXNA1, PLXNA3, PLXNC1, PMAIP1, PMEPA1, PMP22, PNMA2, PNPLA8, POC1B, POLK, POMK, PORCN, POU2F2, POU6F1, PPARD, PPARG, PPFIA1, PPFIBP1, PPIF, PPM1E, PPM1H, PPM1L, PPM1M, PPP1CB, PPP1R11, PPP1R13B, PPP1R14C, PPP1R15A, PPP1R18, PPP2CB, PPP2R2C, PPP3CC, PRAG1, PRCP, PRDM1, PRDX6, PREPL, PRKAR1A, PRKCA, PRKCH, PRKD3, PRMT9, PRNP, PRPF18, PRPF40B, PRR32, PRR5L, PRR7, PRSS22, PRSS23, PSAP, PSD3, PSEN2, PTCRA, PTGDS, PTGER2, PTGER4, PTGIR, PTGS1, PTGS2, PTK2, PTP4A2, PTPN12, PTPN13, PTPN14, PTPN21, PTPRC, PTPRE, PTPRG, PTPRJ, PTPRK, PTPRO, PTPRS, PURB, PUS10, PVRIG, PXDC1, PXN, PXYLP1, PYGB, PYROXD1, QKI, RAB11FIP4, RAB13, RAB14, RAB27B, RAB2B, RAB31, RAB39A, RAB40B, RAB43, RAB5A, RAB5B, RAB6A, RAB6B, RAB7B, RAB8B, RABGAP1, RABGAP1L, RADX, RAI14, RALB, RALGAPA1, RANBP2, RAP1A, RAP1B, RAP1GAP2, RAP2B, RAP2C, RAPGEF1, RAPGEF2, RAPH1, RARG, RASA1, RASA2, RASA3, RASA4, RASA4B, RASAL2, RASGEF1B, RASGEF1C, RASGRF1, RASGRP3, RASL10A, RASSF3, RASSF8, RB1, RB1CC1, RBM24, RBM47, RCAN1, RCAN2, RCBTB1, RCBTB2, RDH10, RDH11, RECK, RECQL, REELD1, REEP3, REL, RELB, RENBP, REP15, REPS2, RESF1, RFTN1, RFX2, RFX3, RFX7, RFX8, RGCC, RGMB, RGP1, RGPD2, RGPD5, RGPD6, RGPD8, RGS16, RGS2, RGS20, RGS3, RHBDF1, RHBDF2, RHBDL3, RHOBTB3, RHOC, RHOQ, RIC1, RICTOR, RIMOC1, RIN2, RIOK3, RIT1, RND3, RNF11, RNF111, RNF122, RNF13, RNF130, RNF149, RNF185, RNF19A, RNF19B, RNF213, RNF217, RO60, ROCK1, ROR2, RORB, RP2, RPS6KA1, RPS6KA2, RPS6KA3, RPS6KC1, RRAD, RRAS, RSPH3, RTL3, RTL6, RTN1, RTN2, RTN4, RTN4RL2, RUBCN, RUFY3, RUSC2, RXFP1, RYBP, RYK, S100A10, S100A11, S100A2, S100A3, S100A6, S1PR2, S1PR3, SACK1G, SAMD4A, SAMD4B, SAMD5, SAMD8, SAMD9, SAMD9L, SAMTOR, SASH1, SAT1, SATB2, SAV1, SBF2, SCARB2, SCG2, SCGB1A1, SCIN, SCML1, SCPEP1, SCYL2, SDC2, SDC3, SDC4, SDCBP, SDE2, SDS, SEC14L1, SEC14L2, SEC23IP, SEC24A, SEC24D, SEC61A2, SECISBP2L, SEL1L, SELENOF, SEMA3C, SEMA3D, SEMA7A, SEPSECS, SERAC1, SERINC1, SERINC5, SERPINB12, SERPINE2, SERPINI1, SERTAD1, SERTAD2, SESN1, SESN2, SETBP1, SETD7, SETX, SFT2D2, SGCG, SGIP1, SGK1, SGMS1, SGMS2, SGPL1, SGPP1, SGSH, SGTB, SH2B3, SH3BGRL3, SH3BP1, SH3BP5, SH3GLB1, SH3KBP1, SH3PXD2A, SH3PXD2B, SH3RF1, SH3TC1, SHANK3, SHB, SHC3, SHC4, SHFL, SHISA4, SHISAL1, SHROOM2, SHTN1, SIGLEC9, SIK1, SIL1, SIPA1L2, SIRPA, SIT1, SKIL, SLAMF7, SLAMF8, SLC11A2, SLC12A6, SLC12A8, SLC15A3, SLC16A2, SLC16A6, SLC17A5, SLC17A7, SLC1A3, SLC1A4, SLC20A1, SLC20A2, SLC23A2, SLC25A24, SLC25A25, SLC25A27, SLC25A32, SLC26A11, SLC26A7, SLC27A4, SLC2A13, SLC2A3, SLC2A6, SLC30A1, SLC30A4, SLC30A7, SLC31A1, SLC31A2, SLC33A1, SLC35E4, SLC35F2, SLC35F6, SLC36A1, SLC37A2, SLC37A3, SLC38A1, SLC38A2, SLC38A7, SLC39A10, SLC39A13, SLC39A14, SLC41A1, SLC41A2, SLC44A2, SLC45A3, SLC4A7, SLC4A8, SLC5A10, SLC5A3, SLC67A1, SLC6A6, SLC6A8, SLC71A1, SLC7A11, SLC7A7, SLC7A8, SLC8A1, SLC9A1, SLC9A7, SLCO4A1, SLFN5, SLITRK2, SLITRK4, SLK, SMAD7, SMAGP, SMIM13, SMIM14, SMIM29, SMIM35, SMOX, SMPD1, SNAI1, SNAP23, SNTB1, SNTB2, SNX12, SNX13, SNX25, SNX9, SOCS6, SORL1, SORT1, SOX4, SOX5, SP1, SP100, SPAG9, SPARCL1, SPATA1, SPATA9, SPG21, SPHK1, SPIRE1, SPMIP11, SPOCK1, SPP1, SPPL2A, SPRED2, SPRED3, SPRING1, SPRY2, SPRY4, SPSB1, SPTAN1, SPTBN5, SPTY2D1, SQLE, SQOR, SQSTM1, SRC, SRD5A1, SRD5A3, SRFBP1, SRGAP1, SSBP3, SSH1, SSH2, ST3GAL1, ST3GAL2, ST3GAL5, ST3GAL6, ST6GAL1, ST6GALNAC6, ST7L, ST8SIA4, STAG3, STAMBPL1, STARD13, STARD4, STARD8, STAT5A, STAT6, STC2, STEAP1, STEAP2, STK10, STK17B, STK38L, STK4, STK40, STOM, STON2, STUM, STX12, STX1A, STX2, STX3, STX6, STXBP1, SUCO, SULF2, SUN1, SUN2, SUSD6, SWAP70, SWT1, SYNE1, SYNJ1, SYNJ2, SYNPO, SYNPO2L, SYP, SYPL2, SYT11, SYT12, SYT3, SYT7, SYTL2, TAB2, TAB3, TAC4, TACC1, TADA2B, TAF13, TAMALIN, TANK, TAOK1, TAOK3, TAPT1, TBC1D17, TBC1D2, TBC1D25, TBC1D4, TBC1D8B, TBC1D9B, TBK1, TBKBP1, TBL2, TBX15, TBXA2R, TCF12, TCF4, TCF7L2, TCP11L1, TDRD10, TEAD1, TECPR2, TENM3, TENT4B, TENT5C, TEP1, TESK1, TESK2, TET2, TET3, TEX2, TEX9, TF, TFAP2A, TFAP2C, TFE3, TFEB, TFPI, TG, TGFB1, TGFB2, TGFBR1, TGFBR2, TGIF1, THBS2, THEMIS2, THSD1, TICAM1, TIE1, TIGAR, TIGD6, TIMP1, TIPARP, TIPE3, TJP1, TLN1, TLR1, TLR4, TLR6, TM2D2, TM4SF19, TM6SF1, TMC7, TMCC2, TMED5, TMEM106A, TMEM127, TMEM131, TMEM132A, TMEM158, TMEM184C, TMEM185B, TMEM217, TMEM232, TMEM255A, TMEM263, TMEM43, TMEM50B, TMEM51, TMEM63B, TMEM86A, TMEM87B, TMEM88, TMF1, TMOD3, TMT1A, TMT1B, TMTC1, TMX3, TNF, TNFAIP3, TNFRSF10B, TNFRSF10D, TNFRSF11A, TNFRSF12A, TNFRSF18, TNFRSF1B, TNFRSF21, TNFRSF9, TNFSF14, TNFSF15, TNFSF4, TNIK, TNKS2, TNS3, TOM1, TOMM40L, TP53I11, TP53INP1, TP63, TPD52L2, TPK1, TPM4, TPRG1, TPST1, TPST2, TRAF1, TRAF6, TRAK2, TRAM2, TRANK1, TRAPPC6B, TRAPPC8, TREM2, TREML1, TRERF1, TRIB1, TRIB2, TRIM2, TRIM56, TRIM8, TRIM9, TRIO, TRMT6, TRNP1, TRPA1, TRPM7, TRPS1, TRPV2, TSC22D1, TSLIG3A, TSPAN14, TSPAN6, TSPYL4, TSPYL5, TTC3, TTC39B, TTC39C, TTL, TTYH3, TUBA1A, TUBB2A, TUBB3, TUBGCP2, TULP4, TUT7, TWF1, TWF2, TWSG1, TXLNB, TXNRD1, TYROBP, UBA5, UBALD2, UBE2D1, UBE2E2, UBE2F, UBE2H, UBE2J1, UBL3, UBR1, UBR2, UBR3, UBR5, UBTD1, UBXN10, UBXN11, UBXN7, UCN2, UFL1, UGCG, UGDH, ULBP1, ULBP2, UNC13A, UNC5B, UPP1, USF3, USO1, USP12, USP18, USP2, USP3, USP4, USP53, USP6NL, USP9X, UST, UTRN, UTS2, VAC14, VASH1, VASP, VAT1, VAV3, VCL, VEGFA, VEGFC, VENTX, VGF, VGLL4, VIM, VIPR1, VMP1, VOPP1, VPS13D, VPS26C, VPS37B, VPS37C, VPS37D, VSIG4, VSIG8, VSNL1, VWF, WARS1, WASHC4, WBP1L, WDFY3, WDFY4, WDR1, WDR19, WDR26, WDR47, WHAMM, WIPI1, WNT2B, WNT5B, WSB2, WWC2, WWC3, WWP1, WWTR1, XAGE1B, XIAP, XK, XKRX, XPR1, XRCC1, XYLT1, YAP1, YIPF5, YIPF6, YPEL5, YRDC, YWHAG, YWHAZ, ZBED6, ZBTB1, ZBTB21, ZBTB38, ZBTB43, ZBTB46, ZBTB7A, ZC3H12A, ZC3H12C, ZC3H12D, ZCCHC14, ZCCHC2, ZCCHC24, ZCCHC7, ZDHHC20, ZFAND3, ZFAND5, ZFP36L1, ZFP69B, ZFPM2, ZFYVE16, ZFYVE28, ZGLP1, ZKSCAN1, ZMAT3, ZMIZ1, ZNF106, ZNF267, ZNF281, ZNF318, ZNF333, ZNF366, ZNF385D, ZNF430, ZNF484, ZNF532, ZNF609, ZNF615, ZNF697, ZNF703, ZNF778, ZNF791, ZNF800, ZNF81, ZNF827, ZNFX1, ZRSR2, ZSCAN30, ZSWIM4, ZSWIM6, ZSWIM8
